Paper: PMC10059685
Gene lists read by software from the paper's tables and supplementary files (Rummagene). Names were converted to human gene symbols, whatever the organism studied; row order is not kept.

Column: elife-85140-supp3.xlsx-Factor_solution-Unnamed_2
Caption: modifies the host-parasite interaction, the within-host environment, and parasite investment in transmission or replication (**Supplementary file 3**)  Structural equation model (SEM).The model assumes that pre-existing host immunity affects the interaction between the host (i.e. altered within the host environment including inflammatory response. fever, nutritional resource availability) and parasite (i.e. altered investment in reproduction vs replication). Significant p-values are highlighted in bold and negative and positive estimates of associations are highlighted in blue and red, respectively
Genes (26): CCL2, CCL3, CCL4, CCL5, CSF2, CXCL8, IFNG, IL10, IL13, IL15, IL17A, IL18, IL1A, IL1B, IL2, IL21, IL22, IL27, IL31, IL4, IL5, IL6, IL7, IL9, LTA, TNF
